Paper: PMC11246516
Gene lists read by software from the paper's tables and supplementary files (Rummagene). Names were converted to human gene symbols, whatever the organism studied; row order is not kept.

Column: 41598_2024_Article_66324.nxml-Table_2-Gene
Genes (12): PMS2, BRCA1, MSH6, RAD51C, BARD1, CHEK2, PALB2, MSH2, ATM, MLH1, RAD51D, BRCA2

Column: 41598_2024_66324_MOESM1_ESM.xlsx-S1_Early-onsetOCpatients-Unnamed_5
Genes (8): PMS2, CHEK2, BARD1, ATM, BRCA1, BRCA2, RAD51C, MSH2

Column: 41598_2024_66324_MOESM1_ESM.xlsx-S3_GPV_list-Supplementary_Table_S3_Final_list_of_GPV_in_early-onset_OC_patients
Genes (1373): POP7, AHNAK, TMEM80, ATP6V0E2, ENO3, OR2D2, SELENOT, TMEM69, LILRA1, MTIF3, TP53, VILL, TGOLN2, FAM114A2, MRPL16, CEP83, UPK3B, VPS51, SNX13, CALCR, LRP5, MYO1H, WDR97, ADGRF3, RNASEL, LIMK2, OR4D11, ABCB4, MAN1A1, OSGIN1, KLHL24, CPSF4, CRELD1, PANO1, PATL1, GRHPR, SLC22A14, EFHB, MPDZ, IFIT1, EGFR, KIF17, UNKL, CSNK1E, GPR107, TPK1, EDEM1, MSH2, HMX2, STAB1, ABCB6, NT5DC1, NUP43, DEPDC5, CFAP206, GAGE12J, COL26A1, SLC11A2, TSPAN17, DCAF6, SMTNL1, ITPA, NOC4L, PRH2, FTO, ULK4, MMP8, CD300LD, HERC2, ABCC6, HYAL2, CHP2, PPP1R36, CENPF, NBPF12, TEX15, FNDC9, MAP7D3, NELFB, RABL2A, ADGRA2, ATP6V0A4, SLC45A2, CENPU, KCNK18, HTR3C, CWF19L1, FBXO2, IFT122, ECM2, PTK2B, PARN, GCAT, ANKRD65, PSRC1, STRN, KIF4B, KL, CPNE1, PSME2, RBBP4, TDO2, OTOG, GSTA5, SLC26A4, CA8, DROSHA, UGT1A8, PKD1, PLEK2, TRIM32, OR2G6, WDR24, WDR17, NPL, MYH7B, MDN1, EML6, SFSWAP, NDUFS2, TUBGCP5, GPRASP1, PSG7, LIX1, FMO4, NDUFB3, ATP7B, TNC, CCDC12, KYAT3, SYVN1, IQCE, AKT3, PIK3C2G, POLR3B, KDM1B, AFDN, TH, IL1RN, CMTM4, SPATA31C2, THBS4, LMBR1L, IDH3B, R3HDM1, PKHD1, CCDC47, MUC17, ABI1, C1orf167, BRCA2, EXOC6, KRT16, FH, NPAS2, PIGN, HENMT1, SLC12A3, PROC, LRTM3, NAE1, PRDM9, UHMK1, ARSA, HELB, PIGT, ZNF845, ZC3H8, QRICH2, RAC3, AP3S2, VPS29, FAM107B, DRC1, SCN7A, PSG4, VSIG1, RABL2B, RBM23, KAT2A, HSPA1L, CD109, AXDND1, ALPK2, PEX1, XPNPEP2, SIGLEC10, SYNGR2, RGS3, IGFBP6, RPAP1, ASIC3, ILDR2, MYO15B, RGL4, FXYD6-FXYD2, MS4A8, ZNF23, C16orf54, KIAA0825, RP1L1, IFT38, TNFRSF10A, PACRG, NBAS, CORO7-PAM16, COL28A1, CD160, TRIM66, ALAS2, SLC25A28, LRRCC1, TBC1D3, MAP7D2, AARSD1, CLEC12B, LRRC20, SP100, AGPAT2, TNXB, IGSF10, PCDHGA5, C14orf39, RTP2, RNF207, LPGAT1, BRIP1, SLC22A16, ZNF140, NEXN, KRT71, CAGE1, TARS2, KATNBL1, SLC25A23, RHOBTB3, RPL13A, CCDC146, TTI1, DRAP1, JAM2, BRAT1, CEP295, TPP2, RNF123, FSIP1, SERPINB8, SECISBP2, PARVB, LINGO4, MTHFSD, CNTN6, RIF1, CYTL1, BEST1, GPR153, CYP1A2, CDC42BPG, ZNF880, PFAS, CCDC160, EPB41L4A, ARSB, GPR152, STK33, H6PD, ABCC8, GRK1, CBS, PON1, MCM3AP, CYS1, AIM2, PRR11, TBCD, TTC39A, GTF3C6, SCRIB, DAZAP2, RRN3, H2AC11, CRISPLD1, PHF3, TBXA2R, TEX30, XKRX, PLEKHH2, PRSS56, LY6D, APLP2, TPP1, C8orf58, GYG2, RHO, RADIL, TERB2, RAD52, FHIP2A, GFM1, RBFA, GLDN, NBN, AKAP13, NOX3, CFAP144, MEOX1, A2ML1, ELSPBP1, SFMBT1, TREML2, OOSP2, ZNF287, CDC123, POMGNT1, CLEC4D, EPG5, HACE1, MLF1, TSPYL6, SNAPC3, TMPRSS9, PLEKHM2, CLDN16, TTC21B, UNC5B, OVCH1, ABHD18, C3orf52, C12orf56, CYP3A7-CYP3A51P, DUSP6, STAM2, CLUH, FIRRM, PFKL, SPZ1, TMED1, TOP1MT, CAMTA1, LTBP2, NAT9, NUTM1, ADAMTS18, COL7A1, FAH, IL20, RESF1, BCCIP, TOP6BL, IBTK, NOC3L, SYT9, PRKN, PLS1, MUC16, ZMAT5, DNHD1, CRTC3, AADAC, COG4, SRR, B3GALNT2, HINT1, FBXW9, PI4K2B, DIS3, CASP9, GPR139, ACTL8, MARCHF11, SLC17A1, PRSS36, MYOF, GALNT5, ATRIP, ELF2, FHIP1A, TIMELESS, LAMA2, FGD6, MUSK, ACTR6, ALKBH7, WSCD2, CELA2A, CHTF18, NSMCE4A, DENND1C, WNT2, RAD21, LZTR1, IGF2R, KLHL1, LYST, CRYBG2, KCTD19, TBC1D32, SLC3A1, LOC730098, ZFYVE21, CHRDL2, H4C7, ZFP62, INTS11, DOC2B, HHATL, NEK1, THBS3, EDN3, OR4E1, MUTYH, RPF2, C8orf34, RABL6, POFUT3, CFAP221, COL1A1, SERPINB2, USP17L1, ENGASE, NUP153, PLAGL1, VASP, ADAM28, GSDMD, RNF34, SERPINE3, ARHGEF40, RAD51C, PTH2R, NFE2L3, DOCK2, EXOC7, PAH, ZMAT1, HEATR5A, ACAD11, TRAPPC3L, BARD1, N4BP2, PLA2G4D, ASIC5, RCBTB1, ESYT1, ANKRD35, TSPEAR, C2CD4D, MYH4, HMCN2, SMG9, CHEK2, LRRC42, SAGE1, DHPS, PNPLA1, SSX2IP, MAN2B2, DHCR7, CIMIP1, TAS1R3, SYT8, CYB5R5, FBXL2, SAMM50, GRAMD1A, LPCAT3, UCP3, OAT, ALDH9A1, TADA1, SPG7, BUB1B-PAK6, LPA, LRRFIP1, SORBS1, CEP72, GALNT10, SNX6, METTL2B, C2CD5, GNB3, SLC25A41, ZUP1, KANK4, HYDIN, TTLL12, RITA1, ACADVL, MTNAP1, DCBLD1, OR6C3, PLPP4, RASAL1, SNRNP25, MUC19, CABP1, MEI4, TOPAZ1, MASP1, H2AC4, DST, LIPM, DSP, KCNQ1, COL17A1, RESP18, MRPL15, ICE2, HLTF, CCDC89, PSG11, FBXO7, EFCAB6, TYW1, GNPTAB, MRPL4, EPHA1, PPEF2, THSD4, HARS2, EML3, GRM3, PALLD, ZNF266, IRAG1, CEP85L, RAB40AL, DMXL2, HECTD2, ZNF839, NFATC4, KIR2DL1, PHF2, SLC46A3, FSD2, MTMR14, URB1, TMTC4, EMILIN2, NKG7, TSACC, CEP20, CBR4, OR2C1, PYROXD1, PHKB, ZFHX2, SEMA3B, PREX2, EPHA8, ACACA, ACTRT1, ESYT3, CCDC66, EMC9, TM6SF2, PRM2, FHIT, SENP6, NICN1, COL20A1, LGALS3BP, TNK1, SFTPA2, ABTB3, KRT26, CYP4V2, CEP78, SNRNP200, ZBTB45, SMOC2, SNX4, POMT1, UTP14C, CAPN9, C10orf67, MICOS13, PCDH15, GPANK1, ATM, TMC7, MTHFS, KIFC2, ECT2L, OR2V1, NPHP4, BID, PANK3, PIAS3, VPS41, SCO1, ADAMTSL4, TBC1D23, SLCO1B1, SLC9A8, INA, FCGBP, GLRA1, STON1-GTF2A1L, CGN, PKD1L3, SMYD3, GABRE, PATL2, COL5A1, STUB1, SH3D19, ALDH1L2, TMEM63A, ZNF469, SEMA5B, RARG, TMCO6, CYP2A6, BUD31, SMAD6, PHACTR3, ALDOA, BCKDHA, NOL11, ABCA4, C3orf38, TMEM154, SLC6A5, ACADS, CAPSL, KIF6, WNT10A, KIAA1328, HK2, KRTAP12-2, ZNF500, SEC14L2, LONRF3, HOGA1, WFS1, KBTBD4, ZNF544, TEX38, LMO2, VPS13C, DOCK9, PPFIBP1, OR10X1, CLYBL, KIDINS220, MROH5, RBM6, OR10G7, IGDCC4, DDX11, EPHA10, PADI3, CNTNAP3, SERPINA11, ANO10, MYO3A, PARP10, MORC3, PPFIBP2, ZDHHC11, TOM1L2, CH25H, MYH6, MYH13, LIAS, ZNF133, PPA2, CD101, SLC16A3, SPG11, ANHX, CALCA, ALOXE3, IL36B, MYOM2, MMP1, PTPMT1, CCDC63, DPEP3, HBS1L, PDK4, BPIFB4, SYDE2, SLC15A2, OR6C65, TDRKH, OTOF, ADAMTS17, SLC10A1, PNPT1, LY6E, EIF3M, KBTBD13, DHX58, UGT2B4, ZNF284, ARPP21, SFXN1, MARCHF8, CRPPA, LMNB2, SLC6A16, RAPGEF3, ZC2HC1B, LIG1, CNMD, ZNF844, TBCK, NIPAL3, OR4X1, BRD9, IFT56, DMD, PHLDB2, MYBPHL, SPATA31E1, MYO1A, CHSY3, B3GALT6, PYHIN1, PRSS53, NDUFB2, KRTAP4-12, MTERF3, CFI, MACC1, XIRP2, TGM6, GLS2, DCXR, PEX2, PEX11A, GPSM1, CLEC1A, BANK1, RECQL, ADGRL2, BST1, MAMDC4, PKLR, RMP64, PAQR5, TMBIM6, HPR, INPP5J, TDRP, TEX22, ZNF783, PLA2G7, TET1, ADAM21, MYH2, NOP14, PREB, GASK1A, NECAP2, ETV7, CASR, ANG, CCNDBP1, SLC9C1, NOP53, ATP13A5, AP3B1, TMEM108, NUFIP2, ZNF256, RECQL4, MBTPS1, ULK3, AARS2, NEU2, PCSK7, PCCB, DNAH8, MS4A2, NALCN, DPY19L4, RPH3AL, HAP1, TMC4, CPM, GPR151, MYRIP, TAX1BP1, SYNE1, TAS2R41, ENTR1, MCM2, TRPV2, NOXO1, SPRYD3, SSR3, NPFF, CD163L1, TPTE2, TMEM132B, HEMGN, PCDHA4, PDCD6IP, PYGM, CRYBB3, TMBIM1, HERC5, TBC1D10C, USP25, PTPN13, PSMB8, CFAP61, WNK4, C1RL, TMEM176A, ACAD8, BCHE, KIF18B, HAPLN4, NES, TAS2R39, GAB4, ZNF556, POP1, PMFBP1, UBXN11, DPRX, CCDC180, CHRND, DCDC1, HLCS, ANKMY1, INPP1, MED16, PTPN4, PARP8, AKR1E2, MAP1LC3A, SMG7, ABCA8, FAM178B, GRK3, DRC7, FANCG, MYO15A, BTNL8, FUZ, RNF213, SHROOM3, FGF5, VWA7, VWA3A, COL6A6, HEMK2, ZDHHC19, CCDC158, DDX60L, RADX, TMEM70, DYM, PTCHD3, APLF, DHDH, LNP1, BTN3A3, MCCC1, KCNS3, PTGES, IPMK, DNAAF3, MRPS30, BTN2A1, GHDC, ANKMY2, PHRF1, ABCC10, DEFA6, SCGB1D1, SNCB, RALGAPA1, EIF2B2, INPP5A, ELOVL2, FOLH1, CST2, DGKQ, CDHR3, CIT, PPP1R3E, ATP10D, PSMB4, WDR93, AFM, GRAMD2B, ART5, KAT14, AMPD1, CATSPERD, THADA, ACSM1, IRAK3, CORIN, RRP12, MS4A6A, SOS2, UNC80, BCR, GXYLT1, UBTFL1, PMS2, PDE11A, EXO1, SURF1, VPS26C, DNAI3, SLC17A5, GMIP, E2F6, CPVL, MICALL1, SACK1B, SASH1, ECHDC2, AMIGO3, ORC3, PHTF1, PIGQ, CNGB3, KASH5, DIS3L2, MNS1, PLEKHG1, FCER2, ROPN1B, C6orf163, SELENOP, ERAP2, EFCAB13, NUGGC, CMTR2, ULK1, POLD2, TTC36, EIF2A, LY75-CD302, GDPD3, ZGPAT, CTAGE1, NUB1, STAMBP, KDM4D, PCOLCE2, PRKCQ, DNAAF8, GANC, WDR35, CPT1B, KIR2DL4, BRAF, CSNK1G1, SLC5A9, OSGEP, RUBCNL, OR2A12, P2RX2, PODN, TGM1, HSP90AA1, GARIN5A, AURKAIP1, DIO2, BAIAP2L2, CCDC40, ZNF728, FSIP2, IMPG1, ANXA6, GRAMD1C, MOV10, LRRC37A3, TRIM48, ARHGAP11B, OR6T1, TEP1, RUVBL2, ZNF334, PREX1, CRACR2A, KCP, CDK15, HEXA, SGK2, EVC, TACC3, DNAH3, BRCA1, GRHL1, ADPRH, MKI67, SDK1, COQ8A, POLQ, NME8, SORCS2, GTF2H4, APPL2, TFDP2, POLH, C16orf89, MYORG, MAP4K2, OVOL3, ACSL6, OR4D1, POLM, DNAH1, TMEM51, NUP62CL, ABHD14B, PAPLN, PEX3, LRRK2, CD96, MFNG, CLTB, ADAMTS5, CDKAL1, C1orf141, UNC13C, SLC20A1, ADA2, CLTCL1, WDR72, INHBC, PAM, OR2A42, SLC22A13, DMBT1, MRPS28, TXNDC8, TP53TG5, MCUB, TTLL10, NUP93, IFIH1, PKD2L1, ABR, GPRC5B, GNL3, PEX12, CASP7, NIPSNAP2, NDFIP1, NOS2, MUC4, ERCC6L, CYP1A1, ARFGEF2, ANGEL1, SLC14A2, DNAH6, PPP1R12A, PSG1, SLC41A3, TAT, TMEM62, WEE2, SIPA1L3, PRSS16, CPAP, OR51B5, NOAZFP, TAP2, ZNF280A, PLEKHG7, MROH2A, SLTM, CCDC86, GNRHR, ABCA6, BPIFA1, GRAMD4, NR1I3, COL21A1, NCOR1, BCO1, CNGB1, TXLNB, DISP1, C19orf44, AK3, ITGAD, PPP1R21, LSG1, GALK1, ABCC11, CUL7, RBL1, CYP11B1, SGSH, NPEPPS, LRRC1, IFT22, TTLL2, NKPD1, LILRA3, ATP6V1C1, DOCK11, H1-1, CD48, LRRC58, HAUS5, IL1RAP, SYTL3, FUCA2, CFAP92, HBA2, G6PC1, C2orf72, RTTN, FAM186A, ARHGEF28, CCDC59, GOLGA8H, ETV4, H4C6, PCYOX1, CELSR3, CHPF2, SGCD, ZNF691, GRIN3B, RNF114, SPOCD1, TBC1D12, MAGI2, SLC26A2, SRD5A3, CILP2, TGM3, MISP, MTMR7, PCDHA8, DDO, ACKR4, LRRIQ3, TNFRSF10D, SMC2, FBN3, KAZALD1, ADAM20, MYH1, IZUMO4, LRP11, C19orf12, NUDT17, PDE6A, EMC1, TBC1D31, ITGA7, CNBD2, H2BW1, TMEM18, KRT36, ADPRS, AXL, VSIG8, SKA3, PCDHGA1, MYO7A, CATSPERG, APH1B, LARS2, CCDC77, POC1A, PADI6, OGFOD1, CDS2, ANKRD30B, TMEM67, SPICE1, ASPRV1, VPS35, NCOR2, SEMA3C, ORC5, PCYT2, INVS, CRYGA, P4HA2, AFF2, NIN, CYP2C8, FGFR1, DNAH2, ARAF, OR5AS1, NGLY1, EPB41L2, TMPRSS6, PRKDC, STIMATE-MUSTN1, CHRNB1, DNAH5, SEZ6L2, DHRS2, PPFIA3, COL11A1, EFCC1, TRPA1, SLC15A5, PNCK, HLA-B, LRIT2, ZC3H18, NWD1, SLCO1B3, SPAG9, FKBP3, FOXRED1, RAB26, PSMG1, AGXT, SLC25A35, C11orf16, KNDC1, GLMP, PCDH1, KRT31, KIF15, CEMIP2, TRAPPC5, SCN11A, BAZ2A, CC2D2A, POLG2, COL5A3, NOX5, TMC1, ZNF808, GLB1L2, SLFNL1, WDR90, MEP1A, RECQL5, NGDN, FSCN2, POT1, PNPLA6, ASL, SRRM5, FAM228A, POLN, NT5C1B-RDH14, MGAM, DENND5A, KRAS, EQTN, VAMP1, IFI44, KAT7, TCERG1L, SFT2D3, BCAM, FCHSD1, G6PD, TIMM9, CFAP91, ALKBH6, GOLGA8R, POLG, DIABLO, VPS33B, KLRF1, S100A7A, STPG3, GCDH, DBX2, VCPKMT, TECPR1, CHURC1-FNTB, CLC, MYO19, GLG1, TYRO3, PEPD, SALL3, ADAMTS13, CIRSR, ADGB, CAPS2, FCRL3, ACMSD, SPTLC1, GRSF1, ANKRD23, ENO4, TFR2, COL9A2, TMPRSS12, GLYATL1, CFAP43, ACBD4, PLAT, ABHD6, PDIA2, NCAM2, ZW10, CELF4, MAP3K10, EPB42, BCAS3, PET100, CACNA1H, LARP7, TASP1, IRF6, CES1, CAND1, SLC37A4, COPS9, ANKRD16, TATDN1, KLHDC9, HLA-G, NMBR, SCN5A, TTLL4, ENSA, SHOC1, TRIM63, ASCC1, KRTAP2-2, NCKIPSD, IFITM10, EEF2K, ITIH5, ATAD3C, RNF112, PTER, MUC6, ADAMTSL3, CHRNA7, GJB7, TCAP, TLR1, IGFALS, FMNL3, SKIC2, CDK5RAP2, TMPRSS3, MICAL3, LEMD1, GPD2, KSR1, CDC42BPA, TXK, GDF15, TTF2, APEX1, TOP2A, ZWILCH, RBFOX3, ATG16L2, TXNDC12, RGS14, PHKG1, SDCBP, ALDH16A1, USH2A, RAB44, ABCA7, KNTC1, KBTBD11, THNSL1

Column: 41598_2024_66324_MOESM1_ESM.xlsx-S4_otherOCpts_PRS_survival-Unnamed_4
Genes (12): RAD51C, BRCA1, TP53, PALB2, MSH2, BRIP1, BRCA2, MLH1, CHEK2, ATM, RAD51D, NF1

Column: 41598_2024_66324_MOESM1_ESM.xlsx-S4_otherOCpts_PRS_survival-Unnamed_5
Genes (6): BRCA2, BARD1, CHEK2, ATM, TP53, MLH1

Column: 41598_2024_66324_MOESM1_ESM.xlsx-S7_case_control-Supplemetary_Table_S7_Case-control_analysis_of_the_most_frequently_altered_genes
Genes (19): ADAM20, CLEC12B, LRTM3, MFNG, ATP7B, ABCC6, PKD1L3, ANKMY1, ABCA4, CEP78, BCHE, MUSK, POLG, MYH4, C2CD5, EFCAB6, PSG1, CHEK2, LY75-CD302
